Paper: PMC10202277
Source: Rummagene, which extracts columns of genes from supplementary tables. Genes are given as human symbols even where the study used another organism, and not in the table's order.

Column: pone.0285997.s001.xlsx-group_-_control-Code
Caption: (XLSX)  Click here for additional data file
Genes (12): BBS9, C12orf57, C2, C3, C4A, C5, C6, C7, C9, PLAC8, SUPT20H, TBL1XR1
